Source: Rummagene, which extracts columns of genes from supplementary tables. Genes are given as human symbols even where the study used another organism, and not in the table's order.

Genes (1029): IRX5, HDGFL2, GAGE12G, BRSK1, KCNA7, CSAG2, RBX1, TESC, PMEPA1, CT47A6, KRTAP10-5, ELOC, GSK3A, SFT2D1, KCNG2, ZNG1F, CPEB3, GDF9, PIGH, ANKRD62, OOSP4B, GABRP, MYL5, DNAL1, H4C3, GAGE12C, H2BC13, PTRH2, LENG1, CIMIP2A, KTI12, NUDT6, C1orf54, GDF11, SMIM26, NUDT16L1, GFI1, DNAJB2, TMEM44, XAGE5, H2AC7, TXNDC17, CAMLG, NDUFB8, NPIPB8, KLK9, OR7C1, WDR45, RPL9, TMBIM4, PDXP, PHF5A, COX6A1, MT1X, LDAF1, RPL26, PPIG, HYLS1, SLC27A5, IGF2, RPL8, CHCHD10, NLK, REPS2, RPS10, PET100, FTHL17, TP53TG3B, PNRC1, KIF9, H2BC5, KPNA4, ATG4D, POMZP3, MRPL41, S100A10, PPP2R5D, WDR86, TYMP, EMC9, C2orf68, CAMTA1, AKR1C3, ZNF674, NOP10, SMIM11, FSD2, MED31, CYP27B1, RPL23, FAM43A, H2BC12L, H3-3A, RPL36A, UFC1, ZNG1E, GPRIN1, RHOQ, ATP5MJ, GTF2H5, WFDC2, BRDT, STKLD1, AFMID, PPP1R42, RPS16, RARS2, NKX6-1, H4C12, CDC26, RNF181, HSPE1-MOB4, INO80B, PIERCE2, ABRAXAS1, KLHL3, NPIPB9, GAGE12D, RPS21, H2BC21, COX5B, TMEM107, CATSPERZ, SH3BGRL3, RPL13A, BTG1, IMMP1L, B3GNT9, RPL34, SLC25A6, MAZ, PSMB3, CT47A9, CRLF1, NSA2, TZMP1, ARPC5L, RPS11, FANCB, PAQR5, C1QTNF5, R3HDML, SCNM1, NPIPA2, CLDN11, TSPY4, MT1E, ZNF653, TSC22D3, TXNL4B, RPS27L, LAMTOR3, LGALS4, LAMTOR2, TRAPPC6B, GTF2B, HSPE1, H2AB2, KIF4B, SOX18, CCDC157, C10orf95, GTF2IRD2, CKLF-CMTM1, RGS10, MIEN1, KLK10, FOXC2, NOPCHAP1, ZNF479, COX7C, MECOM, SREK1IP1, GFY, CELA3A, RPL19, PAFAH1B3, SMIM45, MAP3K13, NDUFS5, MICOS13, POTEG, DYNLT1, NDUFB6, GSC, TSPY3, LGALS7, U2AF1L4, RAB22A, IGFBP7, POTEM, PRR36, SAT1, GAGE2E, RORA, TMSB15B, NDUFB1, RPL10L, PFDN5, PPP2R3B, QTGAL, KAT8, GPATCH11, POTEH, SF3B5, CXorf65, CHST11, COX7B2, HOXC9, GEMIN8, PLAUR, ASB12, BANF1, MBD2, LGALS7B, H2AB1, OAZ3, GAGE2A, C22orf23, TTF1, ARL10, BHLHE22, TMEM138, ANKRD34A, OOEP, CTAG2, NBL1, NUDT1, EPHX1, PTRHD1, NEDD8-MDP1, MMP24OS, RPL30, DGUOK, GAGE12H, CFP, COPS5, CKLF, FBXO27, CGB1, COX6B1, GAGE10, CYP20A1, RING1, ZNRD2, CABP7, UTP3, FAM78B, HOXB13, NDUFAF8, ZSCAN18, CCDC59, TATDN1, CIMAP1D, UQCRQ, R3HCC1L, HSD17B6, GAGE12F, F8A3, COA6, MRPL52, UBP1, H2AC20, ESX1, TPGS1, IRF2BP1, TSLIG1, C6orf52, C15orf61, REX1BD, ERFL, LLPH, SNX32, TFAP2C, AASDH, CFAP68, MORN2, NDUFB4, F8A2, CD70, IER3, GLRX2, POLR2H, KANSL1L, SHC2, DPM3, URGCP-MRPS24, IRAG2, FMC1, APCDD1L, COA8, GGT5, SURF2, RSPH9, CHRNB2, CCDC178, SSB, MEX3C, CGB3, PCGF1, CTAG1A, MT1G, HOXB2, ZNF268, NDN, FIS1, RPS8, TOMM5, H2AC16, LOXL3, RP9, PPY, MZT2B, HDGFL1, FOXO3B, EXOC3L2, NT5M, EIF3K, TCL1B, RPS18, NSUN6, UBE2B, H3C11, HPCA, SYP, CATIP, SCUBE1, RPL35A, PAFAH1B1, DMAC1, POLR2C, RPS12, TSACC, ZBTB10, UBE2E1, CENPW, SNAPIN, H1-10, TEN1, GIP, MRPL32, NDUFA12, TMEM35B, MRPL53, CNBD2, EEF1E1, TSR3, RPS10-NUDT3, SYNJ1, RAB5IF, RPL23A, ALG5, OST4, TMEM147, FAM89B, INKA1, CGB8, TENT4B, GSTM3, CTRB2, REP15, CDC34, LSM7, ZMAT5, SPINK1, CMC2, ERH, TP53TG3C, MISP3, H2AC18, CT47A10, SF3B6, MRPS28, CENATAC, OLIG1, GRK4, H2AC12, AIP, MOV10L1, CT47A8, SOD1, MRPL33, H2AC13, CLEC18C, ATP5ME, H2AB3, POFUT2, PLA2G4C, ZNF506, ANGPTL6, TGIF2-RAB5IF, SNRPE, UQCR10, TIMM8B, SWI5, MTLN, IL17D, CGB5, ACP4, GAL3ST1, SMIM15, BCL6, TMEM60, LIM2, PSORS1C1, RPL21, H2AC19, GZMM, NDUFAF2, H4C9, ITPA, TMEM74B, TIMM8A, TMEM186, H3-5, DPPA5, CPXM1, SAT2, SEM1, SLC25A53, CITED1, POLR2K, NDUFA1, CTU1, ARMCX2, RPL39, PEAK3, NIFK, GGTLC1, HPF1, CUL2, SKOR2, C19orf81, NXNL1, PGP, TMA7, AKAP17A, DYNLL1, COX16, TNFRSF1B, SMDT1, TGS1, UQCC2, CYP2D6, NDUFA13, MTCP1, COA5, CCER2, CDIN1, ZNF669, CYP2J2, WDR38, PIGP, CSAG1, AKAP8L, SHOX, NPB, NTN5, CDA, RAB40AL, ELOF1, EIF1, CDK19, IFT25, TMEM140, LYSMD1, YBX2, CLEC11A, FMR1, COMMD6, NRTN, SAA1, KLK15, NME7, SAP25, FSD1, NXPH4, TUBB8, ORMDL1, MED7, TMEM160, THAP11, COX4I1, SSC5D, TRIM39-RPP21, SMYD2, LRRC4B, PAGE1, SLC2A4, TRIM7, H2AZ1, UBE2V2, SPPL3, MRPS21, TMEM238, POLR1H, H2AZ2, DBP, RPS23, PPP1CC, POLR2F, SYPL1, ZC3H12D, CFAP53, ZC3H8, NPIPB6, RPL18A, CT47A5, TMEM258, ANGPTL4, C22orf15, RFX1, PXMP4, FOXP3, RPS24, PRPF19, NDUFS8, RBMS2, KRT10, COQ3, JUND, TOMM7, MT2A, PRRG3, KRABD1, C19orf84, SYCN, TMEM126A, RPL31, NBPF20, RTN2, CDH22, ABHD17A, PRRG2, HIPK3, RPL27, NUDT5, RPA3, HMX3, FUT5, TSTD1, LARP6, BOLA2B, TTC9B, FOXA3, CT47A4, LGALS1, NDUFB3, ACRBP, LYST, KIN, A1BG, KLK2, MT1M, MAD2L2, DCAF4L1, SYCE2, GAGE12J, MGST1, DNAJC24, PPTC7, RPL26L1, IRF2BPL, TSPY1, ATOX1, RABIF, ATP5IF1, CTAG1B, THBS1, RPAIN, MRPL17, CHRNB1, SHISA7, SEC61B, POLR1D, CT47A7, ZNF547, ORMDL3, RBMX2, ROMO1, ZNF597, GOSR1, PIK3C3, LYSET, TXNL4A, SPACA6, WHR1, LSM3, RPL37, NACA2, PFN1, PPDPF, SNURF, CCK, NOP16, CHURC1, SETD6, RPL39L, SPAG4, SERF1B, ERCC8, MYPOP, RPP21, PARP2, LSM8, DKKL1, FKBP2, H2AC17, ARL8A, KHDC1L, REC8, MRPS24, LSM6, TMEM167B, CENPA, C1orf122, KCNB1, COPRS, SF3A2, H2BC18, RASIP1, SEC61G, SARAF, RAPH1, ATP6V1F, CIAO2A, GATA5, CLDND2, MED19, ETV2, GADD45GIP1, AQP6, CLC, SRRD, COX14, SLC1A6, SUB1, SDAD1, UQCRHL, NPAT, C9orf40, ANAPC10, SPTSSA, COX4I2, GPHA2, FGF18, PPIL3, BCS1L, MAP1LC3B, CXCL14, MPC1L, FCGRT, RGPD3, CBX7, ZNF143, RPS2, TRIR, KCNG1, RPS15, CAPN13, POP5, RRAS, CCNB1IP1, CISD1, RNF152, DACT3, MRPL55, GAGE1, H2BC9, POLR2J, MTX1, PIGF, PIN4, RPS27, C9orf43, SKA2, RPL35, SGPP1, UBL5, NDUFA11, PHPT1, COX17, PAPOLA, ZNF678, ELF2, MRPL36, ZMYND19, H2AC8, SLC35B1, RFESD, LRP12, KCNF1, WASHC3, WTAP, APOA2, SMG9, HSPB6, KLK4, MRPS18C, C1D, MAGOHB, LHB, TTLL1, STX5, NOX5, C19orf73, PILRA, DCAF12L1, FABP5, VCY1B, DPCD, KLK12, CRIPT, TAF10, MTFR1, MRPL13, CT47A11, CFDP1, TMEM256, MED11, SLC17A7, TSPY2, MED26, SLA2, PCP2, SOX2, CEBPB, SPRY2, MZT2A, PUS3, HNRNPAB, ORMDL2, PTH2, H2BC12, SRP9, RPS27A, DDIT3, DUT, ZSCAN1, BRI3, DMKN, ICA1L, MYOCOS, SNRNP25, DUXA, CIAO2B, RPL5, KCNN1, ZNF175, MAMSTR, NPIPA8, KANTR, ANKRD45, ZIC5, NHP2, CD74, ARHGAP33, BAZ2B, SOAT2, ATP5MK, SELENOM, ZCRB1, CKS2, CLK1, LILRB3, AKT3, FXYD4, SFRP1, H4C11, UQCC5, VCY, GAGE13, ZRSR2, SOWAHD, RNF145, KRABD2, NDUFA2, UXT, SNRPD1, RPL38, MN1, ERN2, LAMP1, RPS15A, SARNP, IQCK, GLB1L, ZNF593, CECR2, RPP40, PPP3R1, RPS28, ECI1, TUBA3E, EXOSC1, CA11, DERL3, JKAMP, AHRR, IL17C, CAPNS1, MIXL1, KRTCAP2, ERBB2, CT47A2, CHCHD7, PEA15, POLR2I, GTF2F2, MRPL40, NDUFA3, TMEM101, CAMK2N2, RIT1, TIMM10, ATP5F1E, MAP1LC3B2, TRAPPC2B, MCMDC2, CKM, KLK8, H2BC17, TSPY8, POLR2L, PTS, MRPL54, TM2D3, MRLN, AKT1S1, POLE4, PGLYRP2, BLVRB, GPR50, BOLA2-SMG1P6, GRIK5, ATPSCKMT, GAGE12E, HOXB8, ODAD3, NAA38, NDUFC1, C1QL1, ARL14EP, MISFA, PRPH, ZNF830, BOLA2, PPP3CA, PEX39, SNRPG, RPLP2, SERF1A, ENY2, YPEL5, MGST2, RBIS, RPS17, DIO3, PPM1N, VPREB3, CT47A3, RAD51C, GTF2A2, MSX1, AP4S1, TM4SF5, FAM110D, MYL6B, MAP4K1, RPS20, NANOGNB, USP12, ACAP1, C12orf60, ZNHIT1, ANO8, RPS25, CNFN, SMIM13, GGN, SNRNP70, ZNF628, CT47B1, ATP5MG, XAGE3, SYN2, COX7B, ZNF581, CUTA, RPL36, RPS26, LSM5, NPIPA3, MLEC, RPS7, DPRX, PTGDR2, FUNDC2, NDUFS4, PPP1R14B, TUBB8B, TIAL1, RRAGC, C1orf52, RAB4B, CT47A12, DPPA2, CT47A1, CSNK2B, CARMIL1, NALF2, NGDN, TSPO, RPL41, DNLZ, MRPL16, COX5A, LILRA4, FGGY, EMP3, TTC9C, C12orf57, RGPD4, CDNF, RPL18, TYROBP, LIAS, PCSK1N, PHKG1, GDF1, GMPR2, RPS19, TAF5, CBX4, TRMT6, UBE2T, EIF5AL1, PGAM4, ZGLP1, UBE2S, RPL36A-HNRNPH2, SRP19, ACBD3, PDCD6, PHOX2B, RPA2, CCDC175, EEF1AKMT1, FAU, IFT80, TEX30, H3C12, TMEM200C, LAGE3, RPL7, MDP1, ADNP, VCF2, TTC16, CD37, COPS9, TBCA, FGF2, TERF2IP, ATP5PO, SSH2, LYPD4, SNRPF, C1QL4, TLE4, RBPMS, VCPIP1, UBXN8, NPIPA7, CHST7, TP53TG3, EIF3F, H2AC14, TSPY9, RPL37A, SNRPD2, CHURC1-FNTB, ATCAY, TRIM73, COX8A, ABHD1, RPL28, SLU7, RPS13, TMEM216, ELOB, RASSF3, NOP53, RMND5B, ATP5MF, SMIM19, KDM1B, ATG10, RPL36AL, MCHR1, PRTN3, TMEM54, PSMB4, KLK11, TEX28, PGRMC2, CAPS, EBPL, SYT5, TMEM11, TLK1, SON, PEX11G, AGBL5, PROSER3, CD79A, GNG5, BAIAP2L2, EVX2, HIGD2A, TGFBR3L, PSMB6, PRAM1, RPS29, NMB, TSPY10, AAMDC, AIFM3, RNF5
Column: pbio.3001682.s004.xlsx-deseq_TypeRvsTypeIII_dn-Gene_TE_Symbol
Caption: **S4 Data**  All differentially regulated genes/TEs identified in this study.(XLSX)  Click here for additional data file

Genes (263): GJA5, UCKL1, CLDN4, KCTD17, PKMYT1, DLG3, PRODH, TUBB3, HAPLN4, ATAD3A, MGAT3, LRRC25, TKT, MSH5, AARS1, SUN3, ADK, SMAD5, LAMC1, CLDN10, ALDH6A1, PLEKHF1, RNF222, ATP6V0A4, GATA2, PROS1, PLXNB3, HAUS1, TAX1BP3, MAGEA9B, APELA, SLC7A2, HAPLN1, GRHL2, CBR4, FOXO4, SRPK3, ZNF165, ISYNA1, WNT1, STS, FH, P2RX6, SLX1B, GATD3, HPN, COL18A1, GCSH, ZNF835, UBA3, XAGE2, CCDC22, SPTLC2, MEAK7, STIMATE, NADK, LOC102724560, ADGRG6, SBK3, TAF11L14, ACADM, VENTX, GK, PPP1R3F, PRSS23, TTYH1, WDR18, BIN1, ANXA8, SELENOP, ZNF787, ST8SIA1, MAGEA9, HPDL, PGM2, PNPLA4, SSTR3, FASN, PRR15L, SLC4A1, UQCRC2, LAMA1, TRIM51, MYL7, SLC1A3, NNT, IL2RB, LRRC45, HNF1B, ZNF440, MYCT1, AHNAK, TALDO1, KCNAB3, PLEKHH2, IMPACT, BACE2, MX1, CNDP2, CRIPTO, SERPINB1, FGFBP2, SEMA6A, ACAA2, RMDN1, ALOX5, ME2, FLNB, XPNPEP2, IL11, GRHL3, PYGB, UBE2J1, FGF4, GJD3, SUCLG2, WNT7B, COPG1, AFG3L2, LRP2, FOXN3, CCR7, ATP6V1B1, PORCN, SEMA6B, GATB, DNMT3B, SLC6A6, TGM2, SH3KBP1, NMI, FABP3, RFLNB, DUSP9, THNSL1, SLC12A3, LRFN1, HPGD, ANXA8L1, NDUFS1, AMY2B, SLC16A2, RIMS3, ZDHHC8, RHBDL1, CDX1, CSF2RA, EBF4, HSPB8, HAVCR2, LYPLA2, PPP1R16B, UCHL5, RBBP8NL, QARS1, TRIP10, HMOX1, HSD17B4, DACT2, KRT7, TACSTD2, CKB, WNT6, LIMK2, NFKBID, CATSPERH, ARPC1B, SOX17, OAF, CALB1, ANXA7, SH3GLB2, NIT2, AADACL3, UPRT, ZFYVE28, DLX4, DLX3, CYC1, NLRP7, PALM2AKAP2, TDRP, ANXA11, NXNL2, ACAA1, CREB3L1, FUCA2, ALPP, ACOX1, SYSRN, NEURL2, SND1, SLC19A1, SMPDL3A, CCDC152, NLRP2B, MXRA7, PRSS8, AXL, MPP1, CCDC106, SMIM32, ZBTB25, CXorf38, VRK2, SULT1A1, EHD4, GRAMD4, ANXA3, AIMP2, GARIN5B, ATP6V0D2, FZD5, KRT19, STX7, GPI, LOC102724023, IER2, EPCAM, SCARA3, HTATIP2, PET117, GDPD2, C16orf96, RGL4, PFKL, VGLL1, PGK1, TPM4, ZNF750, SLC7A8, GOT2, GCLM, MDH2, TAFA5, SLC7A4, NID1, ACE2, SMIM5, SCP2, MOB3B, SH3GL3, SLC44A2, ARHGAP36, IGFALS, PHKB, SLX1A, SRGAP3, LACTB2, RAB25, SARS2, ABCG2, TMPRSS13, ECHS1, RERE, ATXN10, THOC6, PANX2, PTGR1, SLC30A2, BICDL2, HELZ2, DYSF
Column: pbio.3001682.s004.xlsx-deseq_TypeRvsTypeIII_up-Ensembl_Gene_ID
Caption: **S4 Data**  All differentially regulated genes/TEs identified in this study.(XLSX)  Click here for additional data file

Genes (261): GCLM, GJD3, TDRP, KRT7, SMIM5, CXorf38, TRIP10, NIT2, MPP1, GATB, MSH5, VGLL1, BIN1, GDPD2, SLC12A3, ZNF165, LOC102724023, AARS1, ADGRG6, HAPLN4, SH3KBP1, RAB25, SARS2, ANXA7, CSF2RA, CLDN4, IL2RB, MXRA7, ZFYVE28, SERPINB1, CKB, PPP1R3F, ALPP, FGF4, SLC19A1, PLXNB3, PNPLA4, TUBB3, LIMK2, VENTX, GPI, FGFBP2, RMDN1, FZD5, SMAD5, FLNB, ZNF440, DUSP9, UPRT, CCDC152, MYCT1, SEMA6B, TGM2, SH3GL3, NDUFS1, PROS1, PRSS8, TALDO1, AIMP2, SCARA3, PLEKHH2, NLRP2B, GRHL3, TACSTD2, ALOX5, DACT2, NNT, BACE2, HNF1B, SPTLC2, MYL7, AHNAK, PANX2, IL11, GRHL2, DLX4, ALDH6A1, GK, THOC6, ATP6V1B1, PGM2, FUCA2, MGAT3, UBE2J1, RFLNB, MAGEA9, COPG1, DLG3, EPCAM, CCR7, MX1, WDR18, LAMA1, PKMYT1, LAMC1, WNT6, LACTB2, XAGE2, LRP2, SLC7A2, ADK, RIMS3, CLDN10, NXNL2, APELA, ANXA11, TPM4, GRAMD4, NADK, EHD4, TMPRSS13, SRPK3, TAX1BP3, SLC44A2, SYSRN, SLC30A2, TAFA5, ACE2, TKT, SELENOP, CCDC22, ANXA8, PALM2AKAP2, ISYNA1, ARHGAP36, GATA2, LRRC45, RGL4, STX7, PORCN, ACOX1, PRSS23, THNSL1, CRIPTO, RERE, ZNF835, CATSPERH, PHKB, GCSH, LYPLA2, SMPDL3A, DLX3, WNT1, IER2, ZNF750, GARIN5B, ACAA2, DNMT3B, ATP6V0A4, TAF11L14, MAGEA9B, PTGR1, HPGD, HSPB8, HAPLN1, ANXA3, PLEKHF1, AFG3L2, SMIM32, MEAK7, C16orf96, UQCRC2, WNT7B, MDH2, FH, SEMA6A, CALB1, SLX1B, NFKBID, NEURL2, AMY2B, STS, UBA3, MOB3B, FOXO4, CDX1, CNDP2, SH3GLB2, PFKL, CYC1, ME2, KRT19, HSD17B4, GJA5, HPN, PYGB, SLC7A4, SBK3, TTYH1, SRGAP3, ZDHHC8, NID1, SLC4A1, LRRC25, PPP1R16B, CREB3L1, SSTR3, EBF4, KCTD17, BICDL2, ACADM, ANXA8L1, P2RX6, NMI, SLC16A2, PRR15L, IMPACT, NLRP7, SULT1A1, SND1, ABCG2, COL18A1, ECHS1, VRK2, ARPC1B, OAF, GOT2, SLC1A3, HELZ2, ACAA1, ATAD3A, ST8SIA1, HMOX1, UCHL5, DYSF, CCDC106, SOX17, STIMATE, PGK1, GATD3, AADACL3, PET117, FASN, HAVCR2, SUCLG2, HAUS1, SLC7A8, RBBP8NL, KCNAB3, SCP2, FABP3, IGFALS, FOXN3, HPDL, PRODH, RHBDL1, SUN3, XPNPEP2, RNF222, ATP6V0D2, ZBTB25, HTATIP2, ATXN10, TRIM51, AXL, SLX1A, SLC6A6, UCKL1, LRFN1, CBR4, ZNF787
Column: pbio.3001682.s004.xlsx-deseq_TypeRvsTypeIII_up-Gene_TE_Symbol
Caption: **S4 Data**  All differentially regulated genes/TEs identified in this study.(XLSX)  Click here for additional data file

Genes (2209): P2RY8, COX14, TTC32, LOC122526780, MGST2, KRTAP12-1, TEX13A, CD33, SSB, DEFB124, C10orf88, SLC25A53, RWDD3, TP53TG5, MAGEB2, MCTP1, ACAP1, ATP5MK, PDCD6, NPIPB9, CCDC175, BCL7C, PHOX2B, NR0B2, TMEM8B, HEPACAM, HNF1A, CHRNE, CCDC144A, SYN1, ORMDL3, TRMT112, SH3BGRL3, NRIP1, NUDT4B, LILRB1, TTC9B, H2AC21, NHP2, GALNT1, MOGS, RPL41, SDAD1, CECR2, FMO1, RAB6C, TGIF2LY, JOSD2, ZNF189, HSF5, LSM5, ERCC8, ICAM4, SRP9, RPL10L, KCTD19, FAM171A2, INPP5J, NUP88, SMG9, RPL36AL, CA5B, MPPED1, GNPDA2, PSMG4, FAM229B, BCAS3, SLC9B1, ZCRB1, ZNF233, S100A1, ZSCAN18, HNRNPA1L2, NTN5, TRIM72, RAB6D, KIN, LAMP1, CTAG2, OPRL1, SLC16A9, SAMD5, ZBTB18, GAB4, SWI5, CFAP20DC, FRAT1, FMC1, SSTR2, TEX28, CIMIP2A, MUC3A, YOD1, GSC, EYA2, ATP2B3, FAM236C, SMIM29, HOXB13, NANOGP8, USP27X, PIERCE2, SRP19, IL17C, TSPY4, KLK10, MAMLD1, UBL5, NPIPA2, NOTUM, GGTLC2, FAM86B2, TTF1, NXNL1, UBALD2, TUBB8, TSHZ1, SALL1, CCT8, SAXO3, PTCHD1, ADAMTS4, COX6A1, H3C14, CEACAM8, IL9R, KRTAP12-3, MT1H, C9orf43, OR10H5, TATDN1, SMAP1, NIPSNAP3A, KRTAP23-1, KLF15, MOV10L1, GDF5, TSLIG1, SHISA8, GGT1, TUBB8B, UQCRHL, CTRB2, ERH, KRTAP12-4, LSM7, PDZD4, DIRAS1, MBLAC1, LSM8, TXNDC17, MYPOP, CDC34, PLAC1, FAM110D, CBX8, TGFB2, H3-5, TBCA, CLUL1, ZCWPW2, PHF5A, SPAG1, APOO, COL15A1, PPDPF, PTRH2, PIGM, TAB3, MRPL17, LOC102724652, LHFPL3, DGUOK, VPREB3, KRTAP10-1, SPIB, DBP, MYL5, IFT27, CDNF, PROSER3, PCBD2, TBX2, ZBTB6, POTEH, C1orf162, PINLYP, TNFSF13B, ESD, PRRG2, PPIL6, GGTLC3, CITED1, TRPC3, THAP11, SLC2A4RG, SYN3, EPHX1, TSLIG2, POTEI, CDK14, PRKD3, USE1, SMIM13, AVPR2, CRLF2, TFAP2C, CFAP61, PANX1, STARD8, AASDH, TMEM126A, VSTM2L, SIK1, RPL39L, SYT5, RRAGC, NKPD1, RPL13A, ZNF491, TRMO, SENP3, C1orf74, CCM2L, URGCP-MRPS24, KRABD4, NACA2, GNG10, RPL18A, TCTN1, C22orf23, ZGLP1, WDR45, FKTN, SEPTIN3, EGR1, GPR180, TBC1D3F, TOMM5, RPL30, HDAC10, CERK, GRIK5, MDP1, MED7, DMAC1, PSMB4, ITGB1BP2, PBDC1, CLK1, MTCP1, CNN1, AMELY, WFDC2, ERAS, LILRA2, NOL7, CCDC122, SAT2, AZU1, CEACAM16, RASGEF1B, PET100, DPPA2, CCDC17, MRPL40, LYSMD1, YARS2, SAYSD1, BGN, FAM236B, C22orf15, SRMS, LRRC4B, CST1, ZNF846, KRTAP10-12, RAB18, SHANK3, DNLZ, ABCG1, H2AC1, CCDC178, LEPR, EMP3, CCDC174, TNS2, RAC3, GTF2H2C, GP1BB, TTLL8, PPP1R42, UBE2V2, NOBOX, RBM4B, OR3A3, PGRMC2, ANP32D, ANKAR, SPAG17, PTBP2, TMPRSS6, RTBDN, C1orf122, PEAK3, TMSB4Y, PDGFB, TGFB1, CT47A10, ANKRD45, EOLA1, SAA1, MRPL52, CARMIL1, ZNF280D, ARHGAP33, CLEC18C, TOMM6, U2AF2, PNMA8B, AIP, RENBP, SMIM10L1, PPP1R27, LOXHD1, RPL27, IQCK, DNAJC9, CHURC1, TMEM167B, SSX2IP, FTHL17, DYNLL1, TBX1, NDUFS4, H2BC10, TMEM59L, IL3RA, GTF2B, ANXA2R, RASIP1, RFX1, MT1X, INO80B, CDC42EP5, PAPOLA, TCEAL2, CT47A7, ABCA8, BRWD3, PHPT1, MFAP5, SMDT1, MSX1, ZNF579, PNMA6A, TRIM39-RPP21, SIAH1, NCAM2, RPS7, CT47A5, RAB33A, PSMB3, KRTAP10-9, CIMAP1B, SYP, FXYD4, PAQR5, CFAP95, TCEAL8, SOX12, RAG2, MAPDA, R3HDML, KLHL34, ISY1, TMA16, TIMM8B, AK8, PCSK1N, CCL25, RPL5, APOC2, TMEM258, RPL31, PCYT1B, SHANK1, MRPL32, GTF2H5, RAB3GAP2, NOTCH2NLC, DNAAF3, FABP5, TRABD2A, NDST2, CISD1, KASH5, ANGPTL6, CGB5, NANOGNB, FAU, CHCHD7, SOCS2, COX5A, ATAD3C, WFDC3, TTLL1, GXYLT2, MORN2, PRAM1, OPN1MW3, MN1, SGPP1, SERPINB8, MSANTD5, SNPH, CCNQ, ARR3, ZC3H11B, DALRD3, GAGE12H, NFAM1, TMEM54, CATIP, H2AB2, MTLN, CHRNB2, KRTAP10-7, TIMM10, ZNF737, GGN, ABHD17A, TFPI, TBC1D3B, H2BC17, ZNF581, CTSZ, TMEM44, SP100, CT47A3, SFT2D1, PRTN3, RASSF3, HAS1, TEKT4, TIMM23, SETD6, MRPS28, ANKRD60, MAMDC4, SPATA17, CFP, ZNF334, SPATA1, RPL23, RTN4R, PTGDR2, TSPY8, PARVB, ATP5ME, DGKG, ERN2, UBLCP1, MAGEH1, NT5DC4, PPEF1, NDUFAF2, BBIP1, RPS8, LSM1, CDA, TOMM20L, FKBP1B, GTF2A2, NEUROD2, CACNA1I, AKT3, PRDM13, MYLK2, FBXO5, IRF2BP1, SPRY2, DMKN, DRAM1, CBARP, KLK14, GNRH2, CDK19, ZNF441, CUL2, FUT6, CD37, DNAJB7, ZNF669, APOA2, GAGE12D, FMR1, FUT5, OPN1LW, SPANXB1, POLR1H, PARP11, ICA1L, MYH8, LDAF1, KLC3, GAGE10, CSF2RB, IRGC, TSPY2, NUDT6, TSPY3, MRPS18C, MYBPC2, PPP1R2B, KCNE1, TSACC, EFCAB13, C11orf65, GGT5, H2BC12, ANKUB1, ARSL, H2AC20, H4C11, AK6, F8A3, RIBC1, H2BC6, TGS1, GRIN2D, PIGF, OPHN1, RASL10A, DPM3, TMEM147, LYST, COX7A2, HNRNPUL2, EVI5L, ARMC2, TCFL5, CLDN5, C9orf40, ASIP, RPGRIP1L, GNAZ, BAZ2B, SAP25, ATPAF1, UCK2, CD70, BCS1L, ANKRD62, PLEKHH1, ADGRG2, SOX3, MAP4K1, IER3, DGKH, IFT74, MS4A4E, GJA1, TMEM256, CTU1, MAP3K10, SNRNP25, CEACAM5, UBE2T, UBXN8, CENPVL2, CLTCL1, F2RL3, UBE2E1, EIF5AL1, MZT2B, JAGN1, MSRA, NT5M, FAM81A, RAX2, BBS7, FBP2, CXCL14, DSE, ADCY6, HAS2, TEX30, FBXO9, PITPNA, RPL36A-HNRNPH2, HDGFL1, ZNF763, FCAR, RUFY3, PTS, PROB1, ARPC5L, KLK1, LDLRAD4, KCNQ2, COL6A1, LRRC69, COX7B2, TMSB15B, MAGEB17, BCAS4, RNF170, FAM86B1, CT47A9, GATA1, WDR93, ZNF630, PIWIL3, REPS2, TMEM254, TMC4, LMTK3, VCF2, THG1L, PGAM4, RPL34, GBX1, AGBL5, TTLL9, JAM2, FAM43A, NIBAN3, JUND, RCAN1, RPL14, RPS24, SPPL3, SNRPB2, GAS2, FGF2, NKAIN3, COX7C, RIMBP3C, DYNLT1, SIRPA, WTAP, TM2D3, TGFBR3L, OXLD1, NAA30, PIN4, NMNAT3, PDSS1, SLC25A52, ATP5MG, MCHR1, LKAAEAR1, TRMT6, CORO1A, LIAS, DKKL1, DOCK11, ZNG1F, PRRG3, SMIM8, SPINK2, SSH2, NSMCE3, DNAJC28, TFF1, C15orf61, CADM4, CGB3, ZBTB20, PARD6G, NDUFA13, DCC, IGFBP7, TRPT1, LAMTOR3, KCNG1, PMEPA1, RINL, ABHD1, SPTSSA, KTI12, NYX, CENPK, RGPD3, H3C11, KIF19, TP53TG3B, SELENOM, RPS29, RTL6, POP5, NDUFA11, SSBP2, KRTAP10-5, SUB1, ISM1, LOC102723553, EMID1, RPS16, NLRP2B, DNAJC25-GNG10, FGGY, GABRA3, PPP3CA, COA5, PITX1, SEC14L5, FOXO3B, COX16, APOBEC3A, SSTR4, CENPA, GPSM3, ULK2, PRR36, CPED1, H2BK1, IRS4, MIOX, GATA5, STK32C, CENPQ, DUSP18, CATSPER2, CACNG8, UCMA, QTGAL, FBXO27, CEP295NL, SPACA6, BRSK1, ANKRD53, BAHCC1, PLA2G10, SNRNP70, MTFR1, COX6B1, RPS13, CT47A1, RBIS, MGAT4B, LRP12, DYNC1LI1, INSIG2, BHLHE23, GPR173, GPATCH11, IGLL1, PRMT8, SF3B6, KDM1B, RPS25, AKAP17A, CCL23, MAGED4B, GTF2IRD2B, CENPVL3, LRRC74B, WHR1, NBPF19, H2AC14, NKAIN4, KLHDC7B, EIF1, S100A10, TMEM191C, RPEL1, IL40, GON7, MT1A, ENO3, SCUBE1, IL17REL, GRAPL, SNRPF, PNRC1, THUMPD2, ZNF214, STYX, PPP2R3B, U2AF1L4, KLHL3, PIEZO1, NPIPB15, FAM89A, TM4SF5, MRLN, CGB2, ZNF354C, EIF3F, GFRA4, GDPGP1, KLF2, ZNF154, EXOSC1, DUSP5, SAT1, THBS1, AR, ID4, TERF2IP, ETV2, SOAT2, GPR4, DRICH1, MRAP, GAGE13, RAD51B, CSNK1A1L, FASTKD5, CACNG7, KRTAP10-10, CLDN9, NUDT5, GAGE1, DPCD, PSORS1C1, SRPX2, CTAG1B, H2BC4, RHOT1, AMY2B, RPL35, ZMAT5, SPATA6L, CLEC11A, NDN, RNF11, C19orf81, CHST5, PIGBOS1, ENY2, ROMO1, GRIA3, SERF1A, POU5F1B, TSPAN16, WASHC3, IKZF3, JAKMIP1, GNG5, ALG5, RPL37, SLC6A8, SOX10, ZNF688, BLVRB, SMYD3, LIMS4, SNX32, LILRB5, ZNF860, NHSL2, ATG10, SMIM26, TSSK2, RPS27A, ZNF546, DHFR2, OVOL3, BPIFB3, HCN2, KLF1, MCTS1, RADX, APOL5, ASAH2, VGF, TLCD4-RWDD3, CNFN, PRPF19, GPR160, STX1B, CAPS, SYNE4, NRGN, PPIL3, CEACAM3, RAB22A, SERF1B, TAF7L, TPT1, LMO2, P3R3URF-PIK3R3, TMEM216, CFD, SNRPD2, LYG2, CYP20A1, ACP7, CAMLG, MAPK11, ABHD16B, ATCAY, FUT2, POTEJ, KDELR3, SYT15B, RPS12, CXorf58, NT5C3A, SH3BGRL, PCDH11Y, CDH22, H3C12, DMRTC1B, LGALS1, PGLYRP2, ARGFX, CFAP68, REP15, SEC61B, GMPR2, TLE2, GAGE12B, NDUFB3, RAB12, C19orf73, MEX3C, CD74, APLN, COX7A1, CHRNB1, KRTAP12-2, RPL39, FITM2, TNFRSF6B, CSNK2B, PPIAL4A, ZNF678, C4orf33, OLFM2, SYCN, ZBP1, TBC1D23, KMT5C, OPN1MW2, MYH7B, PRKAR2B, BOLA2, LGALS2, MCCD1, NPIPB8, MAGOHB, FBXO48, LGALS4, CST3, RPA2, GNG13, NEURL4, SMYD2, GNG14, HEPN1, IRF2BPL, STX5, NCOA7, POFUT2, NBEAL1, NDUFA3, DYNLT3, NDUFA12, KCNJ15, GPR143, ASAH2B, RNF25, TGIF2-RAB5IF, SOX18, TOPBP1, TAF5, RBX1, RAB27A, ADPRM, SEC14L4, LSM6, ATP7A, OASL, KCNJ4, WBP2NL, PPIAL4E, LSM14B, LSM3, RMI1, ADGRL3, SENP7, SASH3, H4C9, CA4, PLIN4, B3GAT2, HOXB8, SLC25A6, THOC7, GIPR, LILRB2, UQCR10, EDDM13, COA6, CFAP53, H2BC5, MYT1, SYN2, ZNF471, C5orf63, FOXD3, HSH2D, FOXJ1, CD99L2, RIMBP3, TSTD1, LMBR1L, TGM7, TCEANC, H2AC17, IZUMO4, IFT80, CAPNS1, TMA7, NLGN3, PWP1, ATG4D, PGBD2, ESX1, CPEB3, IL4I1, TMEM200C, NSA2, RPA4, ZNF726, UBE2L5, ZNF653, TPK1, SYCE2, DYNLL2, POLR2I, KCNF1, B3GNT9, POTEG, KCNMB4, FGF18, C6orf52, USP12, OR1R1, FNDC11, RPS17, MRPL15, SAXO2, KCNB1, COX4I2, HNRNPA1L3, CFAP210, PAM16, ATP1A3, IGFLR1, TMEM138, SARAF, ABCC6, APOH, POLE4, PIGP, GAPDHS, TCEA2, GAN, TOMM7, NUDT1, GPHA2, ERLIN2, CMC2, MT1HL1, DUXA, TFF3, PFDN5, NECTIN3, RAI2, NRL, KLK12, BAIAP2L2, CENPVL1, H2AP, FAM227A, EVA1C, PEX11G, SYNJ1, SLC35B1, AKR7A3, POLB, RABGAP1L, NDUFA2, ACER1, CSTB, SHLD1, SH3BGR, CHRNG, NIFK, H2AB3, ALPI, LIM2, C1orf54, FAM161A, CSAG2, ARMCX2, CEBPB, ZNF816-ZNF321P, APOBEC3G, COXFA4, DNAL1, RSKR, FAM236D, XAGE5, FOXP3, SIGLEC15, CTXN1, ARHGEF38, LHB, ZNF677, DUSP29, RIPPLY1, NR1I3, PRSS2, MID1IP1, UTP3, INTS6L, RPL3L, JKAMP, RPL36, RAB40AL, CKS2, SIGLEC1, HES1, HOXC9, RAB40B, TFB1M, PEX5, EMC9, CNRIP1, UBE2G1, SPANXA1, SGSM1, TLDC2, CSAG1, PFN1, KANSL1L, EEF1A2, KRTCAP2, RSPH9, TNFRSF1B, ARHGAP4, PRPS1L1, SAMD10, RBPJL, RFESD, CRYBA4, SMIM15, CT47B1, NBPF20, KLK11, FAM78B, EDARADD, AKR1C3, MFAP4, GJB1, SPATA22, SHC2, DNASE1L1, AMDHD1, MED19, RMND5B, ZNF48, MECOM, ASPDH, NKX6-1, IDO1, SAA2-SAA4, GSK3A, C20orf204, ZNF573, TCEA1, RPS10, AIFM3, RPRML, CATSPERZ, SRBD1, GPM6B, TP53TG3D, POLR1F, CBX4, PEA15, SHOX, CKM, SPMIP11, CTAG1A, KLK2, LYPD4, RPL13, TESC, INKA1, NBPF14, TLE5, SLC1A6, PIP4P1, HSPB6, CEP112, KRABD2, MKKS, ATP5F1E, KIF9, PLA2G4C, HNRNPAB, SATL1, PHYHD1, RIMBP3B, C12orf60, TMEM187, ABHD14A, POLR1D, GIP, PODN, SOWAHD, MED31, RNF215, TMEM101, ARL10, MRPL55, DERL3, FMO2, TMEM145, HENMT1, LIMS3, SEPTIN6, LRFN3, TBC1D9, TF, CDH2, CLDN11, TSPO, C19orf84, YBX2, TRIM73, DLG4, C1orf52, DCAF8L2, FXYD1, EFNA5, RPP21, APCDD1L, FOXA3, TSPY9, RPS15, OLIG2, APOBEC3D, ZFAND3, KCNK15, BCL6, MED11, CFAP57, SLC7A9, DIO3, VPREB1, NAALADL1, RAB4B, C2orf68, FAM47C, TYMP, DPPA5, GZMM, ITGB2, H2AC16, MSMB, ZNHIT6, FGF23, DNAJC19, CD7, CCDC61, PRSS54, H2AC8, OAZ3, CHST7, C1D, RHEBL1, SULT1A1, PPIAL4G, TBC1D3, CCDC69, CRYBB3, MAGEA11, CGB7, MRPL36, SAR1B, SHFL, ZFP92, H2AC13, NKX2-4, UQCC5, ZNF560, KLHL13, IGFBP2, LILRA4, PNCK, FIS1, ZNF99, RPL21, TNNT1, TVP23C, REC8, RBFOX3, UMODL1, MAGIX, DEMA1, MLLT3, KLK8, SEMA3E, ASMT, LENG1, ARMCX6, MRPL53, AXIN1, CT47A6, DMRTC1, NMB, RTL8B, RP9, GAL3ST1, RRAS, H2BC12L, SH3BP1, EFNA4-EFNA3, MRPS24, PKD2L2, KIF27, MYO1F, SHISAL1, RPAIN, DNAJC15, GOSR1, IRX5, SPATA25, NME7, SYT15, ELOC, LRRC75B, PCDH10, NPBWR2, APOL1, MYL6B, KRTAP10-4, GPR119, SLA2, GLRX2, RASD2, RPS27, MRPL16, ACTC1, RNF5, TMSB15A, KRABD1, RGS10, NPHP1, PLP1, POLR2J, TMEM191B, CCDC200, FXYD7, CLEC17A, C20orf144, ZNF597, TP53TG3E, ACP4, PGP, ZNF547, H2AC12, RPL36A, C19orf67, OR1I1, P2RY4, RABIF, SRRD, IDI2, TMEM31, GGTLC1, GAGE12E, SPDYE3, ACR, MATN4, TMEM91, CXorf65, CT47A8, ADRA1D, FOXS1, SLC25A43, MICOS13, RAB5IF, LOC128125814, SF3B5, SCARF2, ZRSR2, CTDP1, ZNF479, POLR2H, EEF1E1, CRYAA, PTGIR, EIF2S3B, H3C15, TMEM239, SLC6A16, CEACAM21, DCPH1, ARL3, GTF2H2, RPL22L1, LARP1B, KHDC1L, ORAI3, GRK4, KCNC3, PTTG2, H1-3, CPXM1, DIPK1A, UQCC2, LLPH, ZNF599, HORMAD2, PRPH, OOEP, TSC22D3, MAML3, STMP1, GPRIN1, MISFA, OR4D1, NOS1, AFTPH, BPIFB4, TMEM74B, H1-10, TXNL4A, H2AC15, DTWD2, CSNK2A3, CPT1B, INIP, SRARP, CRYZL1, CD79A, C16orf54, KLK9, PHOX2A, ZNF385C, TZMP1, OPN1MW, TUBA1A, ZNF784, TMPRSS5, FHL1, SBK2, HPF1, CCK, JMY, C1QL1, XAGE3, TMBIM4, SLC2A4, PCDHB6, ACE, CLC, DCAF12L1, SEC14L6, CENPW, SLC2A14, CACNG6, ASB12, KLK4, NOPCHAP1, OMA1, RDH14, HSPE1, GP6, SEC62, ARL14EP, ISL2, LTB4R2, SH2D7, ZNF268, PLA2G3, ODAD1, MTCL1, SLC16A8, RHOB, PILRA, SKOR2, KRTAP10-2, VCPIP1, HSD17B14, MT2A, LARP6, C2orf76, CT47A12, GALR3, DNAJB2, LILRA6, H2BC14, SEC61G, CBX7, CAMK1, GABRP, FRY, GEMIN8, AVEN, H2BW1, SLC35F3, MT1F, CXCR3, ADAM33, POLR2L, POLR2F, NDUFB8, CDC26, EFCAB11, ACBD3, ENKD1, COPG2, ATP5MGL, NTF4, TMEM140, ANO8, NDUFS8, MED12, GAGE12J, HDGFL2, GLB1L, CFAP47, LRRK1, MIP, KCNN1, DNAL4, NEK5, CCN5, MORN3, NPIPA3, ODAD3, PAAF1, RSBN1, IL10RB, TXN, UPK3A, DOK5, AGPAT4, COPS9, TPGS1, NDUFC1, CCDC73, C12orf56, PSORS1C2, POMP, RING1, MB, CCNB1IP1, TEX13B, HSFX1, SULT1A2, H4C3, MAMSTR, SURF2, NPIPA7, LOC128706665, GFI1B, APOL2, SEPTIN5, SMIM10L2B, PBX3, TSPY10, COQ3, GTF2F2, MALSU1, RPS15A, LGI4, IL12RB1, MAPK6, STXBP4, CIAO2A, EVX2, RPP40, ADAMTS10, CHRNB3, SPEF1, SLC35G3, LMNTD1, GAB3, NDUFB2, BIK, STAC2, TGM6, LRRC3, APOC4, KCNG2, TMEM186, CDK8, SF3A2, TBL1Y, GRPR, GNB3, GPN2, HSBP1L1, CMC4, NPIPB2, H3C3, AP4B1, CXCL16, CHURC1-FNTB, SCRT2, PIK3C3, TP53TG3, PCP2, DRC2, COX7B, CIAO2B, NDUFB1, XKRX, COL6A3, SLC17A9, NSUN4, C5AR1, ERBB2, ZNHIT1, CGRRF1, EXOC3L2, SLC35G4, TIAL1, MISP3, LYRM1, MRPL13, TTLL10, CISD3, ORMDL1, SAA2, FOXC2, C19orf85, TMA7B, MIXL1, RBMX2, SLC32A1, PAIP2, FBXO32, GPR50, C20orf141, CNGA1, NAA38, KRTAP10-11, AMH, RIPK1, OPRM1, COL4A6, SACK1C, CT47C1, NSUN6, SPDYE16, ZNF593, B3GNT8, MT1E, ZSWIM4, TUSC3, SKA2, CIMAP1D, SCIMP, ZNF83, MFNG, MGST1, SOX2, NALF2, H2AZ2, GFI1, RCOR2, MEIOB, CHRNA4, H2BC9, NBDY, FAM236A, ZNF439, NDUFB6, RDH5, ARHGAP40, PIH1D2, BMP8B, ZC3H12D, ANKRD24, RPL37A, VSX1, TTC9C, MATCAP2, OSGEPL1, CD209, NOG, HYLS1, PUS3, PXMP4, COPS5, WDR38, IRS2, RPS23, KCTD17, DPRX, SLU7, MNS1, CYP2J2, ATP5PO, NKX3-2, CEACAM19, RPS21, KLHL28, UBASH3A, KIF4B, EIF3K, UBE2S, TCTN2, PWWP4, ANKRD16, SNRPD1, OTUD7A, LOC102724334, SOD1, FKBP1C, PTGR3, NRTN, TAGAP, COL20A1, SPAG16, MPST, MIX23, PARVG, IMMP2L, RABL2A, MRPL41, HSFX3, CC2D2B, ZNF563, SMIM45, SARNP, SWT1, RABL3, TCF24, EBPL, KLHL27, MLH1, MKRN2OS, FYN, B3GALT9, PCNA, C4orf36, IMMP1L, YIPF7, SYPL1, KRTAP10-8, ITGA10, ZNF610, E2F5, SHISA7, TLK1, COQ4, LSM11, ERF, CT47A4, ITLN1, SLC35G6, RPS18, TP53TG3F, ELOB, HS6ST2, ZNF185, KALRN, RPS11, WAS, NPTXR, DNAAF4, ALG1L2, LRRN4, WDR86, PTK6, H3C13, LRRC4, PAX1, CCDC59, KCNH5, ELOF1, PAGR1, MAGOH, H2BC13, NOP53, PRR22, DPH6, ABCA5, HLA-G, EBF1, POLR3G, FRMPD3, GPC4, OR7C1, TRIM7, KLK6, AAMDC, PLAUR, KIF24, TMEM141, MSRB3, PPY, OSM, PIGH, PLPP1, ZNF175, FDXACB1, LXN, TMEM60, NTNG1, PEX3, FRS2, GDF9, NGDN, KLK15, ANG, NXF3, RGN, TADA1, TRAPPC6B, RPS4Y2, RPS19, CCDC188, C20orf203, VSIG10L, TUBB1, ARX, HRH3, NPIPA8, MAP1LC3B, RPL8, ZNF674, KCNE5, FAM246A, RPL19, SNRPG, KRT10, STKLD1, SETSIP, COX4I1, TBC1D3K, MCMDC2, PAFAH1B3, NDUFA1, SPAG6, BIRC7, CD68, CELF5, CABP7, FGF22, ACSS1, RPL28, H4C12, RS1, PEX39, IGBP1C, ARHGAP6, UFC1, APOBEC3C, H2AC7, SMIM20, RPS28, CYTH4, CKLF, CCER2, PNMA3, SPINK5, KRTAP10-6, TIMM8A, CORT, APIP, ZNF143, RORA, ZSWIM9, FAM246B, TMEM160, TRIR, ABRACL, NDUFB4, CA11, CRYBB1, PSMB6, ETV3L, MAGEB10, CRYGC, LOXL3, RAB23, NTAN1, CLEC2D, DACT3, TSEN15, SCOC, ZNF230, COX17, PPIAL4H, EGLN1, COMMD6, ZIC5, PPM1N, KIRREL2, TYROBP, ATP5MJ, AK5, TUBA8, CCNB1, MPC1L, FLT3LG, SMIM47, CREB3, PTH2, GOLPH3, TMEM121B, PPIAL4F, DAAM2, RBMS2, TMEM238, KRTAP10-3, RPL35A, GAGE12G, MRPS18A, NAGS, ZNRD2, ZCCHC9, NXPH4, MED26, CDIN1, SLC27A5, SFRP1, RPLP2, RBFA, RPL7, MT1M, CLDND2, GAGE12C, FANK1, RGPD4, RPA3, FAM241A, AKT1S1, CCDC194, SYCE3, LRRC37B, NR1D1, PABPC1L, FOXO6, MMAA, AVP, IPMK, RBM11, TRIM74, CT47A11, ATOX1, MYOCOS, MAK, UQCRQ, GFY, TEKTIP1, RSPO4, PRRT2, C1QL4, NEDD8-MDP1, ACRBP, PCNX2, MRPL54, STAM2, RTN2, BOLA2B, AP4S1, LOC128706666, FSD1, ZNF837, ABRAXAS1, IGF2, PCGF6, AQP6, NUDT11, PPP1CC, SYTL5, CAMTA1, PTRHD1, L1CAM, RPL18, RBBP8NL, PCGF1, SNAPIN, ZC3H8, NDUFS5, CDC73, ELF2, KANTR, DMC1, CLDN14, CFDP1, CGB1, CGB8, ZNF157, NAPSA, PPP3R1, CT47A2, RHCE, SREK1IP1, PRUNE2, MRPS21, MAZ, EEF1AKMT1, MLC1, GSC2, GAGE12F, NR0B1, CCNE2, SLIRP, ACTR3C, KLHL6, CKLF-CMTM1, ZNF593OS, LSP1, CWF19L2, ANGPTL8, SIGLEC11, DTNBP1, UQCRB, ANKRD34A, MYL9, TCEAL3, OLIG1, IL1RAPL1, FUNDC2, NLK, TTC39C, PDXP, IL2RG, FPGT-TNNI3K, OST4, LRRIQ3, SMIM19, CDK20, CZIB, DUSP15, RNF145, FOXA2, NCF4, RIT1, COMMD3, SLITRK2, CYP2D6, PAN2, HPCA, FAM89B, MAP3K1, COCH, TUBB2B, YPEL4, MYRFL, SSX7, HELQ, LEAP2, LGALS7B, GLUD2, TREH, TGIF2LX, LYSET, HELZ2, MTBP, ZNF333, CLDN2, SMIM11, MAGED4, TP53TG3C, H2AB1, CHCHD10, SYVN1, NPIPB7, HES7, MAP1LC3B2, FAM209B, TMEM35B, KAT8, LCTL, NTSR1, FANCB, RARS2, TCL1B, DAB1, ELFN2, MAGEE1, KCNA7, ETV1, MRGPRX3, FATE1, ZNF830, APOM, HBG2, ZNF221, ATP5MF, SNRPE, GDA, NOP10, SPAG4, IL17D, TCF15, RPL26, MRPL33, ANAPC10, MAP3K13, H3-3B, ETV4, ZNF628, SPIN2A, MCTS2, ZSCAN1, MT3, ACTL7B, ARL8A, MT1G, OOSP4B, PCSK2, LGALS7, TMEM11, COX5B, ITPA, PNMA6F, CAPN13, ZNF487, RPS6KA3, NUDT16L1, BHLHE22, NPIPA5, UQCRH, PABPC3, POLR2K, SUMO4, DCAF12L2, EFNB3, C5orf34, DCAF4L1, PARP2, MIS18A, SAP30, SPNS3, MACROD2, ARVCF, CDS2, TYW3, IFT25, ARSA, PODNL1, FBXL19, MAGEA8, MTX1, DNALI1, DNAJC24, SLC27A3, CNBD2, THAP5, SSC5D, CYP27C1, TRAPPC2B, ASPHD2, POLR2C, C1QTNF5, SETD9, CELA3A, HSFX2, TUBA3E, METTL22, POMZP3, CDH4, H2BC18, TCTA, TMEM220, PNPLA5, MYB, RNF152, GAGE2A, BPIFB2, CFLAR, POLE2, NPIPB6, HSD17B6, OCSTAMP, RNF225, IGLL5, ERFL, ITIH6, CRYBB2, ATPSCKMT, TTC16, SDHAF4, ECI1, BTK, CAMK2N2, DUT, ADAD1, FBXW10B, PCED1A, RPL38, GDF1, GTF2IRD2, FAM227B, CACNA1A, KLF12, RBPMS2, DENND6B, NPAT, NKX2-2, LILRB3
Column: pbio.3001682.s004.xlsx-deseq_TypeRvsE4_dn-Ensembl_Gene_ID
Caption: **S4 Data**  All differentially regulated genes/TEs identified in this study.(XLSX)  Click here for additional data file

Paper: PMC9246109 (part 2 of 9)
